Gene lists read by software from the paper's tables and supplementary files (Rummagene). Names were converted to human gene symbols, whatever the organism studied; row order is not kept.

Genes (11): CBS CRYAA DGCR6 DNMT3L KCNE1 KCNJ18 KMT2C MAP2K3 PRODH TRAPPC10 U2AF1
Column: media-1.xlsx-S11_Variants_in_CMRG-Unnamed_3

Paper: PMC10802302
